Gene lists read by software from the paper's tables and supplementary files (Rummagene). Names were converted to human gene symbols, whatever the organism studied; row order is not kept.

Genes (804): ABCG1, ABHD10, ABHD3, ABHD4, ABHD8, ABLIM1, ACAD8, ACAP2, ACCS, ACSF2, ACSS1, ADAP1, ADCY7, ADD3, ADGRG5, ADK, AFF3, AGAP3, AGO1, AKAP10, AKR7A2, AKT1, AKTIP, ALDH6A1, ALKBH6, AMOT, ANAPC11, ANAPC13, ANG, ANKMY2, ANKRD13D, ANKRD33, ANKS1A, ANKZF1, ANTKMT, ANTXR2, ANXA3, AP1S1, AP2A2, APBB1IP, APEH, APLP2, APPL2, ARHGAP12, ARHGAP21, ARHGAP25, ARHGAP27, ARHGAP30, ARHGAP45, ARHGEF1, ARHGEF18, ARID4A, ARL2BP, ARMC7, ARNT, ARRDC4, ARSA, ASAP2, ASB1, ASRGL1, ATG16L1, ATG2A, ATG4C, ATG9A, ATP5F1D, ATP5IF1, ATP6V0A1, ATP6V0A2, ATP6V0E2, ATP6V1A, ATRN, ATXN1, AXIN1, AXIN2, B3GNT8, BAG4, BBS10, BCKDHA, BCKDK, BCL2, BKGD, BLTP3B, BMAL1, BNIPL, BOLA3, BOP1, BORCS6, BPTF, BRAT1, BRCC3, BRD8, BRI3, BRWD1, C12orf57, C16orf86, C17orf58, C1orf162, C1orf54, C5AR1, CACNA1I, CACNA2D2, CAPG, CAPN12, CASP6, CBL, CBX1, CBY1, CCBE1, CCDC106, CCDC137, CCDC28A, CCDC34, CCDC69, CCM2, CCR2, CD1E, CD37, CD3G, CD46, CD5, CD79B, CD86, CD93, CD99L2, CDAN1, CDC123, CDC40, CDC42EP4, CDK11A, CDK5RAP3, CDKN1B, CEBPD, CEBPE, CEP120, CEP152, CEP295, CEP44, CERK, CERS2, CHD9, CHKA, CIAO2A, CILK1, CIPC, CLEC10A, CLEC1A, CLEC4A, CLN5, CLPP, CLPX, CNNM3, CNOT10, CNPY4, COLGALT1, COMMD9, CORO1B, CORO2A, COX14, CPEB3, CPNE8, CPQ, CPTP, CRLF3, CRTAP, CSRP1, CTPS2, CTSF, CUTC, CYB561D1, CYB561D2, CYP1B1, CYTH2, CYTH4, DAGLB, DBNDD2, DEF6, DENND1C, DFFB, DGCR2, DHRS1, DHRS4, DHRS7, DIS3L, DLG4, DNAAF10, DNAJC30, DNAJC4, DNASE1L1, DNASE2, DNHD1, DOCK11, DOCK2, DOK3, DORIP1, DPF2, DSN1, DSTYK, DUSP1, DUSP18, EAF2, EBP, ECH1, ECHDC3, ECI2, EEF1AKMT3, EEF2K, EEIG2, EFCAB11, EIF3L, ELF2, ENC1, ENKD1, ENO2, ENSA, EPHA4, ERCC5, ERGIC1, ERMP1, ETFB, ETV2, EVI2A, FADS1, FAM117B, FAM20C, FAM216A, FAM234A, FAM24B, FAM32A, FAM43A, FAM53B, FAM53C, FAM78A, FAR2, FBXL16, FBXO33, FCMR, FCRL3, FGGY, FHIP1B, FHIP2A, FHOD1, FKBP15, FMO5, FNIP1, FOXRED1, FRMD8, FRS3, GABARAPL1, GAL3ST4, GATAD1, GATD3, GBA1, GCA, GCHFR, GET1, GGA2, GIT1, GLB1, GLE1, GLT8D1, GMCL1, GNG10, GNPTG, GRK2, GYG1, H2AC21, H2AJ, HABP4, HACL2, HADH, HAPSTR1, HAUS8, HCFC1R1, HCST, HDAC1, HDHD5, HEATR5A, HERC1, HEXB, HEY1, HIPK3, HLA-DPA1, HLTF, HMG20B, HMOX2, HNRNPA1, HOMER3, HPCAL1, HPS3, HS1BP3, HYCC2, ID3, IDH1, IFFO1, IFNAR2, IFNGR1, IFRD1, IFT20, IFT88, IGF2R, IGFBP7, IGSF9B, IL11RA, IL18BP, INF2, ING2, ING4, INKA1, INPP5A, INPP5D, INPPL1, INTS8, ITGA5, ITGB2, JARID2, JDP2, JKAMP, JMJD1C, KAT6B, KAT8, KATNIP, KCNK6, KCNMB4, KCTD12, KCTD2, KCTD3, KCTD6, KDM3A, KDM5B, KIAA0513, KIF21B, KIF22, KISS1R, KIT, KIZ, KLF10, KLF13, KLHDC2, KLHDC3, KLHDC8B, KLHL14, KLHL2, KLHL22, KLHL24, KLHL42, KLHL8, KMT5A, KMT5B, KRT72, KYAT1, LCK, LDLRAP1, LHPP, LILRA2, LMBRD1, LMTK3, LNPK, LPAR5, LPAR6, LPCAT4, LRCH4, LRP1, LRRC25, LRRC28, LRRC37B, LRRC75A, LRRC8A, LRWD1, LSM4, LTBR, LUC7L3, LY9, LYSET, MACROH2A1, MACROH2A2, MAF, MAN1B1, MAP3K1, MAP3K12, MAP3K2, MAP3K6, MAP4K2, MAP7D1, MAPK1, MAPK9, MAPKAPK3, MAU2, MBNL2, MCEE, MECP2, MEFV, METTL25, MFGE8, MFNG, MGME1, MGMT, MGST1, MICAL1, MID1IP1, MIDEAS, MIF4GD, MKLN1, MKNK2, MMP28, MOB3A, MOSPD2, MRE11, MRM2, MRPS26, MRTFA, MST1, MTCL2, MTMR10, MTSS1, MYB, MYLIP, MYO9B, MYOM1, MZF1, NAGPA, NAPB, NCAPD3, NCKAP1L, NCKIPSD, NDEL1, NDST1, NDUFB1, NDUFB10, NDUFV3, NELFB, NFATC3, NFXL1, NIN, NLRC3, NMT2, NNT, NOL12, NPHP3, NPL, NPRL2, NR3C1, NRBP2, NRCAM, NRG1, NRM, NRROS, NSMF, NSUN5, NT5DC1, NTHL1, NUDT16L1, NUDT7, NUSAP1, OCEL1, ODAD3, OGG1, OLFM1, OSBPL11, OSBPL2, OSBPL7, OSGEPL1, OTULINL, OXR1, P3H1, P4HTM, PAFAH2, PAGR1, PANK4, PAQR4, PAQR7, PARD6A, PARN, PARVB, PBXIP1, PCCA, PCGF1, PCTP, PCYOX1, PDCD6IP, PDE7A, PDGFD, PDPK1, PDXP, PEX1, PFKFB2, PGS1, PHAF1, PHF20, PHF21A, PHGDH, PHKB, PHYH, PICK1, PIGC, PIGS, PIK3CD, PIK3R2, PIP5K1C, PITPNM1, PKIA, PKN1, PKN2, PLA2G15, PLCG2, PLCXD1, PLD3, PLEKHF1, PLOD2, PLP2, PLPP6, PLXNB2, PMM1, PNMA1, POLD4, POLR3K, PON2, POP5, PPFIBP2, PPM1D, PPOX, PPP1CA, PPP1R3B, PPP1R3D, PPP1R3E, PPP2R3A, PPP2R5D, PRAG1, PRCP, PREPL, PRKCA, PRKDC, PRPSAP2, PRR7, PRRC2B, PSG1, PSIP1, PSME3IP1, PTGR3, PTOV1, PTPN22, PXMP4, QNG1, QSER1, QTGAL, RAB12, RAB32, RAB34, RAI1, RASSF1, RASSF2, RASSF7, RBM12B, RBM4B, RCAN1, RCOR3, RERE, RETSAT, RFX1, RGCC, RGMA, RGS12, RHOT1, RMP64, RNASE4, RNASET2, RNF113A, RNF13, RNPEP, RPS19BP1, RPS6KA3, RPS6KA5, RRAGD, RRAS, RREB1, RRM2B, RSBN1L, RSRP1, RTL10, RUNDC1, RWDD4, S100A10, S100PBP, SCRN1, SDCCAG8, SEC14L1, SEC62, SELENON, SEMA4B, SEMA4C, SESN1, SGK1, SGSM3, SH2B1, SHPK, SHTN1, SIT1, SKP2, SLBP, SLC11A1, SLC23A2, SLC25A14, SLC25A20, SLC25A42, SLC25A43, SLC26A6, SLC29A3, SLC35A1, SLC35E3, SLC36A1, SLC44A1, SLC49A4, SLC4A7, SLC9A1, SLC9D1, SLX1A, SMAD5, SMARCA2, SMPD1, SNAI3, SNAPC2, SNTB1, SNTB2, SNX27, SPEN, SPIDR, SPIN4, SPRED1, SPSB2, SPSB3, SPTAN1, SPTBN1, SRPK2, SS18L1, SSH1, ST8SIA4, STAB1, STIM1, STK16, STK36, STK38, STK38L, STK39, STMN1, STMN3, STRBP, STX6, STX7, SUCLG2, SULT1A1, SULT1A3, SUN2, SUSD1, SWSAP1, SYK, SYNE3, TAB1, TAF6L, TBC1D10A, TBC1D2, TBC1D9B, TBCC, TBL1X, TBL1XR1, TCEA2, TCEAL1, TCEAL4, TCEAL8, TCF20, TEPSIN, TEX2, TEX264, TGFBRAP1, THAP11, THBS3, THEM6, TIPE1, TIPE2, TK2, TLE1, TLK1, TLR6, TMEM11, TMEM134, TMEM141, TMEM14A, TMEM14C, TMEM169, TMEM204, TMEM250, TMEM256, TMEM79, TMEM88, TMEM94, TMUB2, TNS3, TOB1, TOP1MT, TOP3A, TOX2, TP53INP1, TPM1, TPM2, TPP2, TPRG1L, TRABD, TRAPPC14, TRIM52, TRIOBP, TRPM2, TSC1, TSC22D1, TSEN34, TSEN54, TSHZ1, TSPAN33, TTC13, TTC3, TTC9, TTYH3, TUBA1A, TUBA1B, TUBA1C, TUFT1, TWF2, TXNRD1, TYK2, UBA52, UBAC1, UBE2J1, UBE2N, UBE2R2, UBL4A, UNKL, UPF3A, USP3, USP46, USP47, UVRAG, VAT1, VGLL4, VMA22, VPREB3, VPS11, VPS36, WDCP, WDR26, WDR33, WDR37, WDR54, WDR81, WDR91, WDSUB1, WIPI1, WRAP53, WRAP73, XRCC1, XYLT2, YIF1B, YPEL1, YTHDC1, ZBTB35, ZBTB48, ZDHHC12, ZFAND2B, ZFP36L2, ZFYVE19, ZFYVE21, ZHX3, ZKSCAN4, ZMAT3, ZMYM3, ZNF182, ZNF20, ZNF217, ZNF248, ZNF296, ZNF30, ZNF318, ZNF319, ZNF322, ZNF33A, ZNF34, ZNF341, ZNF354A, ZNF385A, ZNF395, ZNF398, ZNF439, ZNF443, ZNF446, ZNF493, ZNF511, ZNF524, ZNF526, ZNF641, ZNF69, ZNF692, ZNF700, ZNF763, ZNF792, ZNF823, ZNF831, ZSCAN9, ZSWIM7
Column: pone.0097702.s008.xlsx-L0-Symbol
Caption: over time for each stimulation separately (full composition of the clusters listed in EXCEL **Files S1**)  Listings of transcripts, LPS k-means clusters from Figure 2 . (XLSX)  Click here for additional data file

Genes (848): ABCA6, ACSL4, ACTA2, ADAM17, ADAM9, ADAMTSL1, ADAP2, ADAT1, ADCY10, ADGRE2, ADNP2, ADPGK, ADRM1, AEN, AFF1, AFTPH, AGBL5, AGK, AGO3, AGPAT3, AGTRAP, AHR, AIDA, AK2, AKIRIN2, ALG11, ALG3, ALOX15B, ALPK1, ALYREF, AMER1, AMPD3, ANKFY1, ANKLE2, ANKRD12, ANKRD40, ANXA2, ANXA2R, APBA3, APOBEC3F, APOBEC3G, APOO, ARAP2, ARCN1, ARF1, ARFGAP3, ARFGEF2, ARFIP1, ARHGDIA, ARHGEF3, ARID4B, ARK2N, ARL13B, ARL6IP6, ARMCX6, ARPC5L, ARRDC2, ASCC3, ASS1, ATF6, ATG3, ATIC, ATP10A, ATP11C, ATP1B3, ATP2B1, ATP2C1, ATP6V1B2, ATP6V1C1, ATP6V1D, ATXN2L, AXL, B3GALNT1, BANF1, BASP1, BCAP29, BCAS4, BCL10, BCL11A, BCL2L13, BCL6, BCL7B, BHLHE40, BIRC2, BLM, BMF, BOLA3, BPNT2, BRD7, BRPF3, BRWD3, BTLA, BZW1, C1QBP, C5orf15, C6orf89, C9orf40, CAB39L, CACNA1A, CACNG8, CALCOCO2, CANX, CAPN6, CAPZA2, CASP1, CASP10, CASP3, CCDC117, CCDC146, CCL1, CCL18, CCND2, CCNE2, CCNL1, CCT2, CCZ1B, CD19, CD22, CD48, CD53, CD58, CD59, CD68, CD81, CDC26, CDC42, CDC42SE2, CDCP1, CDIPT, CDK4, CDKL3, CEP135, CFAP58, CHCHD2, CHD2, CHI3L1, CHMP2B, CHMP4B, CHSY1, CIMAP2, CISH, CKB, CLEC10A, CLEC2D, CLIC1, CLIP1, CLTA, CMTM6, CNIH4, CNOT4, CNOT9, COPG1, COPS4, COX7A2, CPNE2, CRELD2, CRLF2, CSF2RB, CSK, CSTF3, CTNNA1, CTNNB1, CTNNBL1, CTSB, CTSH, CUL4A, CUX1, CXCR4, CYB5A, CYBA, CYBB, CYBC1, CYLD, CYP2S1, DAPK1, DCAF11, DCTPP1, DCUN1D4, DDX10, DDX3X, DDX47, DEGS1, DENND1A, DENND2D, DENND4A, DERL1, DHRS13, DHRS3, DHX15, DHX36, DIAPH2, DIP2B, DLD, DNAJB5, DNAJB6, DNAJC3, DNM1L, DNPH1, DOCK10, DPH2, DPH3, DRAP1, DTNBP1, DTX2, DUSP19, DUSP3, DVL1, E2F5, ECD, ECM1, ECPAS, EDEM1, EDNRB, EFR3A, EGR2, EHBP1L1, EI24, EIF1, EIF4A1, EIF4A3, EIF5, EIF5A, ELF1, ELF4, ELK4, ELL, ELOC, ENDOD1, ENO1, ENTPD3, EPB41L4A, EPG5, ETF1, ETNK1, ETV3, ETV5, ETV6, EWSR1, EXOC2, EXOSC9, F3, FABP4, FADD, FAM107B, FAM241A, FANCE, FAS, FBRS, FBXL15, FBXL18, FCHSD2, FEN1, FERMT3, FERRY3, FEZ1, FGD4, FGF9, FGR, FKBP11, FLVCR2, FMNL3, FOSL2, FPR1, FRMD3, FRRS1, FSD1, FURIN, GABARAPL2, GALC, GART, GAS2L3, GAS6, GCSAM, GIMAP5, GIMAP6, GIMAP7, GIN1, GLMP, GMEB1, GNB4, GNG10, GNG2, GNG5, GNL3, GNPDA1, GNPTAB, GORASP1, GPATCH2L, GPATCH4, GPBP1, GPR155, GPR183, GPX3, GRAMD2B, GRB2, GRIPAP1, GRK5, GRWD1, GSDMD, GTF2F1, GTF3C6, GTPBP4, H2AC18, H2AC19, H2AC20, H2AJ, H3-4, HAND1, HAX1, HEMK1, HERPUD2, HFE, HINT3, HLA-A, HLA-B, HLA-C, HLA-DRA, HLA-F, HLA-G, HM13, HMSD, HNRNPA3, HNRNPAB, HNRNPC, HNRNPH2, HNRNPM, HPRT1, HPS1, HRH1, HSCB, HSH2D, HSP90AA1, HSP90AB1, HSPA5, HSPA8, HSPD1, HSPE1, HSPH1, HTR3A, HUWE1, ICAM2, ID2, IDH2, IDH3A, IER2, IFI30, IFITM2, IFRD2, IFT38, IGSF3, IL10RA, IL10RB, IL15, IL2RG, IL32, IL4R, IL6ST, ILF2, INSIG2, INTS12, INVS, IPO4, IRF2, IRF2BP2, IRF4, IRF8, ITK, ITPRIP, JAGN1, JAK2, JPH2, JUNB, KARS1, KAT5, KBTBD8, KCNE3, KCNK3, KDM6B, KDSR, KHDRBS1, KIF3B, KLF10, KLF6, KMO, KPNB1, KYAT3, L3MBTL3, LAMP5, LARS1, LCP1, LCP2, LDLR, LEPROTL1, LGALS1, LGALS3, LGALS8, LGALS9, LGALSL, LHFPL6, LIMS1, LINS1, LITAF, LMAN1, LMNB2, LNPEP, LOXL3, LPIN1, LPIN2, LRRC3, LRRFIP2, LSS, LYRM1, LYVE1, MAFF, MAN1C1, MAP1B, MAPKAPK2, MAT2A, MCL1, MDM2, MED27, MEFV, MEI1, METTL1, MEX3A, MGAT1, MICALL1, MIF, MLH1, MLKL, MMAA, MMP23B, MORC3, MPDU1, MRFAP1L1, MRPL32, MRPL44, MRPS34, MSANTD3, MSL3, MSR1, MT1E, MTHFD1L, MVP, MYC, MYNN, MYO1G, MYOF, NAA25, NANP, NANS, NAPA, NBPF10, NBPF3, NCAPH2, NCF1, NDFIP2, NDN, NDUFA9, NDUFAF2, NDUFAF4, NDUFAF6, NECTIN3, NELFE, NEU1, NFAT5, NFIL3, NFKBIB, NFYA, NIBAN1, NME1, NME2, NOC3L, NOD2, NOP16, NPY5R, NR1H2, NSRP1, NSUN6, NUCB1, NUMB, NUP205, NUP98, NUS1, NXT2, ODF2L, OPTN, OR11H1, OSTC, OTUD4, P4HB, PAF1, PAG1, PAICS, PANK2, PARP3, PCED1B, PCGF5, PCID2, PDE12, PDLIM5, PFKP, PGBD2, PGK1, PHACTR2, PID1, PIGA, PIGY, PIK3C2B, PIM1, PITPNB, PKM, PLA2G4C, PLCL1, PLOD2, PLP1, PLPP1, PLS1, PLXNA3, PM20D2, PNO1, POFUT1, POGLUT3, POLG2, POLR1F, POMP, POU2F2, PPIF, PPP1R14B, PPP1R15B, PPP2R1B, PPP4R2, PRDM1, PRDM8, PRDX1, PRELID3B, PRKAG2, PRKD2, PRKX, PRMT1, PRPF3, PRPS2, PSAT1, PSEN1, PSEN2, PSMA1, PSMA2, PSMB2, PSMB4, PSMB9, PSMC2, PSMC3, PSMC4, PSMD1, PSMD12, PSMD14, PSMD3, PSME1, PSPC1, PTGER2, PTGS2, PTK2B, PTPN12, PTPRO, PTTG1IP, PUM3, PUS1, PUS7, QTRT1, RAB1A, RAB3GAP1, RAB5C, RABGAP1L, RAD51AP1, RAD9A, RALB, RAN, RANBP1, RAP1B, RAPGEF6, RAPH1, RASSF4, RBBP6, RBBP8, RBBP9, RBCK1, RBM47, RBMS1, RBMS2, RCN1, RDH14, REC8, RECQL4, RFPL4A, RFX5, RFX7, RHBDD1, RHEB, RITA1, RNASE1, RNASE4, RNF157, RNF31, RNGTT, RP2, RPF2, RPL41, RPS24, RPS6KC1, RPS7, RRBP1, RRP15, RUBCN, RUFY3, RUMY2, S1PR1, SAMD4B, SAMD8, SAMHD1, SASH1, SAXO6, SCFD2, SCRT1, SCYL3, SDCBP, SDF4, SEC11C, SEC61A1, SEC61G, SEH1L, SELENOK, SEMA3C, SEMA4A, SERPINA1, SESTD1, SETD4, SF3B4, SFPQ, SFR1, SFT2D2, SGPL1, SH2B3, SHISA5, SIAH2, SIDT1, SIGLEC16, SIGLEC5, SINHCAF, SLC12A8, SLC18B1, SLC19A2, SLC25A13, SLC25A24, SLC25A25, SLC25A34, SLC30A1, SLC30A2, SLC30A6, SLC31A2, SLC35A4, SLC35B1, SLC35F2, SLC38A10, SLC41A1, SLC43A2, SLC71A2, SLC7A1, SLC7A7, SLC7A8, SLFN12, SMARCA5, SMG1, SMIM3, SMPD1, SMU1, SNIP1, SNRPB, SNRPB2, SNRPD1, SNRPG, SNX6, SNX8, SOCS2, SOS1, SP110, SPAG9, SPART, SPCS2, SPCS3, SPG21, SPINT2, SRBD1, SRGAP2, SRGN, SRM, SRP19, SRP54, SRPRB, SRSF10, SRSF2, SSBP1, STAP1, STAT3, STAU1, STEAP3, STEAP4, STIP1, STOML1, STX12, SUB1, SUPT3H, SUPT6H, SUSD6, SYNCRIP, SYTL3, TAF13, TAF1B, TAF4B, TAGAP, TARS1, TBC1D15, TBC1D22B, TBC1D9, TBL2, TCERG1, TCF4, TENT4A, TFG, TGM2, TIA1, TICAM2, TIMELESS, TINF2, TIPARP, TIPIN, TIPRL, TKTL1, TLE3, TLR4, TM4SF1, TMED2, TMED7, TMED9, TMEM120A, TMEM126B, TMEM165, TMEM187, TMEM208, TMEM237, TMPO, TMX1, TNFRSF12A, TNIP2, TNK2, TOMM40L, TOR4A, TPM3, TRA2B, TRADD, TRAF6, TRAK1, TRANK1, TREM1, TRIB1, TRIM14, TRIM6, TRIP12, TRIP6, TRPV2, TRUB1, TSC22D2, TSG101, TSPAN13, TSPAN17, TSR1, TTC39B, TTL, TTLL3, TUBA1C, TXLNA, TXNDC11, TXNDC5, TYMP, UAP1, UBA6, UBA7, UBALD2, UBAP1, UBE2D3, UBE2H, UBE2Z, UBIAD1, UBQLN2, UBR4, UFM1, UGP2, UNC93B1, UNK, UQCRFS1, URB2, URGCP, USPL1, UTP14A, UTS2, VASP, VHL, VIM, VOPP1, VPS37B, VPS37C, VPS50, VPS9D1, VSIG4, VWA5A, WDFY1, WDFY3, WDR1, WDR4, WDR43, WTAP, YARS1, YEATS2, YME1L1, ZBTB10, ZBTB32, ZBTB7B, ZC3H3, ZC3H7A, ZC3HAV1, ZFP36, ZFYVE27, ZMIZ1, ZMIZ2, ZMYND15, ZNF207, ZNF219, ZNF24, ZNF384, ZNF473, ZNF484, ZNF540, ZNF564, ZNF593, ZNF616, ZNF823, ZNF827, ZNG1F, ZUP1
Column: pone.0097702.s008.xlsx-L1-Symbol

Genes (268): ACOT9, ACSL5, ADA, ADM, ADTRP, ANKRD37, APOL3, APOL6, AQP9, ARID5B, ARSB, ATF5, ATG7, ATP13A3, AZIN1, B4GALT5, BCL2A1, BCL3, BID, BIRC3, BTG3, C1orf122, CASP4, CASP7, CCL14, CCR7, CD40, CD69, CD82, CDC42EP2, CDC42EP5, CDKN1A, CEACAM1, CLEC4D, CLEC4E, CLIC4, COP1, COXFA4L3, CSF3, CSRNP1, CXCL16, CXCL8, CXCL9, CXCR6, CYB5R2, CYP2J2, CYP4B1, CYRIA, DDIT4, DDX60, DDX60L, DEFB1, DHX58, DNAJA1, DNAJB4, DNAJB9, DTX3L, DUSP2, ECE1, EGR3, EHD4, EIF2AK2, ELL2, ELMOD3, EPOP, EPSTI1, ETS2, ETV7, EXT1, FAM177A1, FASLG, FBXO6, FCAR, FEZ1, FFAR2, FFAR3, FICD, FTH1, GBP3, GBP5, GK, GNA15, GPR132, GRAMD1A, GRINA, HAPLN3, HAVCR2, HCAR2, HCAR3, HELB, HELZ2, HERC6, HES4, HESX1, HIF1A, HILPDA, HIVEP1, HNMT, HSPA13, ICAM1, IDO2, IER5, IFI35, IFI44, IFI6, IFIH1, IFIT1, IFIT2, IFIT3, IFIT5, IFNB1, IKBKE, IL12B, IL15RA, IL27, INSIG1, IRAK3, IRF7, ISG20, ITGB8, IVNS1ABP, JUN, KCNJ2, KYNU, LACC1, LACTB, LAG3, LAP3, LILRA5, LILRB1, LILRB2, LIMK2, LSS, LY6E, MAD2L1BP, MAFF, MAP1LC3A, MAPK6, MARCKS, MASTL, MB21D2, MCOLN2, MCTP1, METRNL, MFSD2A, MIA3, MN1, MOB3C, MOV10, MR1, MSC, MTF1, MTHFD2, MX1, MX2, NABP1, NBN, NCOA7, NCR3LG1, NECAP1, NECTIN2, NFE2L2, NFE2L3, NFKB1, NFKBIA, NFKBID, NFKBIZ, NINJ1, OAS1, OAS2, OAS3, OSM, P2RX4, P2RX7, P2RY6, PARP10, PARP12, PARP14, PARP9, PDE4B, PDGFRL, PFKFB3, PHLDA1, PI4K2B, PIK3AP1, PIM3, PLAC8, PLAGL2, PLAUR, PLEK, PLK3, PLSCR1, PML, PNPLA1, PNPT1, PPM1K, PPP1R15A, PRAMEF13, PSMA6, PSTPIP2, PTGER4, PTPN2, PTX3, RAB21, RAB33A, RBBP6, RBM7, REL, RELB, RIGI, RILPL2, RIPK2, RNF144B, RNF19B, RNF213, SAMD9L, SDC4, SEMA6A, SERPINA1, SERPINB8, SERPINB9, SFT2D2, SGPP2, SLA, SLC11A2, SLC23A1, SLC25A24, SLC2A6, SLC35F5, SLC7A5, SLPI, SMCO4, SMG9, SMPDL3A, SOCS3, SOD2, SP140, SPPL2A, SRC, ST3GAL2, STAT2, SUCNR1, TANK, TAP1, TCFL5, TDRD7, TFRC, TICAM1, TIFA, TNFAIP2, TNFRSF4, TNFSF9, TNIP1, TOR1B, TP53BP2, TRAF1, TRIM22, TRIM5, TRIP10, UGP2, VILL, WARS1, WNT5B, WTAP, XAF1, ZC3H12C, ZC3HAV1, ZNFX1
Column: pone.0097702.s008.xlsx-L2-Symbol

Genes (655): ABCA1, ABCF1, ABTB2, ACAT2, ACKR3, ACOT9, ACSL1, ACSL5, ACVR1B, ADAM17, ADAR, ADPRH, AGAP3, AGRN, AIM2, AK2, ALCAM, ALG13, ALOX5AP, AMPD3, ANGEL1, ANKFY1, ANXA2, ANXA5, APOL1, APOL2, AQP12A, ARAP2, ARF4, ARHGAP31, ARID5A, ARIH1, ARL8B, ARMCX1, ARSB, ASAH2B, ASPHD2, ATL3, ATOX1, ATP1B3, ATP2A2, ATP6AP1, ATP6V1C1, ATP6V1H, AVPI1, AZI2, AZIN1, B3GNT2, B4GALT4, BACC1, BAG3, BARD1, BAZ1A, BCAR3, BEND3, BID, BIRC2, BLVRA, BST2, BTG2, BTLA, BTN2A2, C1GALT1, C2, C21orf91, C3orf38, CALR, CASP4, CASP7, CASZ1, CBLN3, CBX3, CCDC93, CCNA1, CCNYL1, CCR1, CD163L1, CD276, CD2AP, CD44, CD53, CD63, CD68, CD69, CD82, CDH1, CDK2, CELF1, CERT1, CES1, CFAP58, CFLAR, CGAS, CHMP5, CHORDC1, CHST12, CHST7, CKAP4, CLDN23, CLEC5A, CLEC6A, CMC2, CMTM8, CMTR1, CNDP2, COL13A1, COP1, COQ10B, COX17, CPM, CRLF2, CSF2, CSF3, CSTB, CSTF2T, CSTF3, CTNS, CTPS1, CTSH, CYLD, CYP27A1, CYP3A5, CYSTM1, DAPP1, DCP1A, DDX21, DENND1A, DENND4A, DENND5A, DESI1, DLEC1, DMXL2, DNAJB11, DNAJB4, DNAJC5, DOCK4, DPH3, DSE, DTX2, DUSP10, DUSP16, DYNLT1, DYNLT3, EAF1, EFNA1, EHD1, EIF1B, ELK1, ELL3, ELMO2, ELOVL7, EMC2, EMILIN2, ENTPD7, EPG5, EPM2AIP1, ETF1, ETNK1, EXOSC4, EXOSC9, EZH2, F3, FAAH2, FAM177A1, FAM89A, FAP, FAS, FCAR, FCER1G, FERMT2, FEZ1, FHDC1, FJX1, FKBP2, FLOT1, FMNL2, FMNL3, FNDC3B, FNIP2, FPR2, FPR3, FUT4, FXYD6, FYTTD1, G3BP1, GABPB2, GBP2, GCSAML, GFPT1, GLA, GMPPB, GOLGA4, GOSR2, GPBP1, GPC4, GPD2, GPR108, GPR141, GPR180, GPR183, GPR35, GPR65, GRINA, GSTO1, GTF2B, GTPBP2, GZMB, HAS1, HCK, HCN4, HDGF, HEG1, HINT3, HIVEP2, HK1, HK2, HM13, HMGCS1, HMOX1, HNRNPF, HNRNPH2, HPN, HPS5, HPSE, HSD11B1, HSP90AA1, HSP90B1, HSPA13, HSPA1B, HYOU1, ICOS, IFI16, IFITM1, IFNGR2, IFNLR1, IGFBP4, IGFBPL1, IGSF6, IL12A, IL12RB2, IL15, IL15RA, IL22, IL2RA, IL6ST, INSIG1, IPO11, IRF1, IRF9, IVNS1ABP, JAG1, JUP, KANK1, KCNH4, KCNN4, KDELR2, KDM6A, KIF3B, KIF5B, KLF5, KREMEN1, LAIR1, LAIR2, LAMTOR3, LCN2, LCOR, LDHA, LDLRAD3, LGALS3, LGALS3BP, LGALS8, LILRA5, LILRB2, LIMK2, LMNB1, LONRF1, LPL, LRATD2, LTA, LUZP1, LYN, LYSMD2, MAD2L1BP, MAD2L2, MAML2, MAMLD1, MANF, MAP3K4, MAPK1IP1L, MDK, MED28, MET, METTL1, MGAT2, MGLL, MIA3, MICB, MIER1, MLLT6, MMP19, MMP7, MN1, MOB1A, MORF4L2, MRPL14, MRPL17, MS4A7, MUC1, MUCL1, MVB12B, MYD88, MYDGF, MYH10, MYOF, N4BP1, NAB1, NAMPT, NDP, NDST2, NDUFV2, NECAP2, NEMP1, NEU4, NEXN, NFKBIB, NIBAN2, NKIRAS1, NLRC5, NLRP3, NMI, NOLC1, NPC1, NR3C1, NR4A3, NRAS, NRIP3, NSMAF, NT5C3A, NUB1, NUP62, NXT1, OGFR, OLIG2, OTUD1, OTULIN, OXSR1, P2RY14, P2RY2, P4HA1, PAG1, PALM2AKAP2, PANX1, PAPSS2, PARP10, PARP11, PARP9, PATL1, PDCD1LG2, PDE4A, PDIA4, PDIA6, PDPN, PDSS1, PEA15, PEF1, PELI1, PGAP1, PGM3, PHF1, PHF11, PILRA, PIM2, PIWIL4, PLAAT4, PLAC8, PLD1, PLEKHA4, PLEKHB2, PLEKHF2, PLEKHG1, PLEKHG2, PLEKHG7, PLEKHM3, PLEKHO2, PLGRKT, PLS3, PLXNA1, PMAIP1, PML, PNKD, PNPLA8, PNRC1, PPA1, PPIL1, PPP1R10, PPP1R16B, PPP2CA, PPP2CB, PPP2R2A, PPRC1, PRDM1, PRDX4, PRXL2C, PSEN1, PSG3, PSMA1, PSMA3, PSMA4, PSMA5, PSMB8, PSMB9, PSME2, PTAFR, PTGIR, PTGR1, PTPN1, PTPN2, PTPRJ, PUS3, QKI, QSOX1, RAB12, RAB29, RAB5A, RAB8B, RABL3, RALGDS, RANGAP1, RAP2C, RAPGEF2, RASGEF1B, RASGRP3, RASSF10, RBCK1, RBM11, RBM43, RDH14, RDX, REC8, REL, RELA, RFTN1, RHBDF2, RHOH, RHOU, RIF1, RIPK1, RLF, RMI2, RNASE1, RNF115, RNF168, RRAGC, RTCB, RTN2, RUMY2, RUMY4, SAMD4A, SAMD9, SAR1B, SAT1, SBNO2, SCARB2, SCARF1, SCML1, SCN1B, SDC2, SDF2L1, SDS, SEC22B, SEC23B, SEC24A, SEC24D, SEC61B, SEC61G, SELENOS, SENP5, SERPINA1, SERPINB1, SERTAD1, SFRP1, SFT2D1, SH2B2, SH2D3A, SH3GLB1, SH3PXD2B, SIGLEC1, SIGLEC14, SIGLEC9, SIRPA, SLC15A3, SLC24A1, SLC25A28, SLC27A2, SLC35A2, SLC35B2, SLC39A1, SLC3A2, SLC68A1, SLC6A12, SLC71A1, SLC9A8, SLFN5, SMAD3, SMARCA5, SMG7, SMS, SNN, SNX10, SOBP, SON, SOWAHC, SP100, SP110, SP140, SPC24, SPCS3, SPHK1, SPRED2, SPRYD4, SPSB1, SPTLC1, SQLE, SQOR, SRGAP2, SRI, SRP54, SSB, STAG3, STAMBPL1, STAP1, STARD3NL, STARD8, STAT1, STAT3, STAT4, STAT5A, STK3, STOM, STT3A, STX11, STX17, STXBP6, SURF4, SWAP70, SZRD1, TAF13, TAF1B, TANK, TAP2, TAPBP, TARBP1, TBC1D16, TBC1D24, TBK1, TCF7L2, TENT5A, TFEC, TFG, TGIF2, TGM1, TIMMDC1, TIMP1, TLCD3A, TLNRD1, TLR2, TM9SF4, TMED5, TMEM123, TMEM126B, TMEM140, TMEM170A, TMEM185B, TMEM229B, TMEM26, TMEM268, TMEM38B, TMEM39A, TMEM62, TMEM64, TNFAIP8, TNFRSF18, TNFRSF1B, TNFRSF21, TNFRSF4, TNFRSF6B, TNFRSF9, TNFSF10, TNFSF13B, TNFSF15, TNFSF18, TNFSF8, TOM1, TOP1, TOP1MT, TP53INP2, TRAF2, TRAF3, TRAF3IP2, TRAFD1, TRIM14, TRIM21, TRIM25, TRIM26, TRIM36, TRIM38, TRIM5, TRIM56, TRIM69, TSPAN14, TTC21A, TUBB, TUBB6, TVP23B, TXN, TYMP, UBD, UBE2E1, UBE2L6, UBE2Z, UBFD1, UBQLNL, UBR1, UBTD2, UEVLD, UGCG, UGP2, UPP1, USP42, VAMP5, VAV1, VMO1, WHAMM, WSB1, WTAP, XBP1, XIAP, XRN1, YRDC, ZBP1, ZBTB17, ZBTB43, ZBTB46, ZC3HAV1, ZCCHC2, ZDHHC9, ZEB2, ZFYVE26, ZHX2, ZNF200, ZNF438, ZNF503, ZNF697, ZNRF2, ZSWIM4
Column: pone.0097702.s008.xlsx-L3-Symbol

Genes (100): ADAMDEC1, ADGRE1, ADORA2A, ANKRD22, ARL5B, ATF3, ATP5MC1, BATF, BATF2, BATF3, C3AR1, CASP5, CCL23, CCL4, CCL4L2, CCL7, CCM2L, CD274, CD38, CD80, CD83, CH25H, CLIC4, CMPK2, CXCL1, DCUN1D3, DRAM1, DUSP5, EDN1, ENPP2, FSCN1, G0S2, GADD45B, GBP1, GBP4, GCH1, GJB2, GPR42, HAMP, HERC5, IDO1, IER3, IFI44L, IFIT1, IFIT3, IFNG, IL1RN, IL23A, IL36G, IL4I1, INKA1, IRAK2, ISG15, KYNU, LAMB3, LAMP3, LRRC32, MAFB, MAFF, MAP3K8, NFKB2, NFKBIE, NOCT, OAS3, OASL, OLR1, ORM1, ORM2, PFKFB3, PHACTR1, PI3, PLA2G7, PLAU, PLAUR, PLPP3, PPP1R17, PTGES, RGL1, RGS1, RIN2, RSAD2, RTP4, SAMSN1, SERPINB2, SGPP2, SKIL, SLAMF7, SLC39A8, SLC43A3, SMPDL3A, SOCS1, SOCS3, THBS1, TNFAIP3, TNFAIP6, TNIP3, TRAF1, UPB1, USP18, ZC3H12A
Column: pone.0097702.s008.xlsx-L4-Symbol

Genes (198): ABCC3, ABTB1, ADGRE3, AGO4, AHNAK, ALDH1A1, ANXA11, ASF1B, ASGR1, ASGR2, ATG16L2, BIN2, BMP6, C10orf105, C11orf21, CA4, CACNA2D3, CAMK1, CAMK2G, CAMP, CARD9, CAT, CCNJL, CCPG1, CCR2, CD1C, CD1D, CD300LF, CD302, CD33, CD36, CDA, CDKN1C, CEBPA, CELF2, CFD, CHN2, CHST13, CIDEB, CLEC12A, CLEC7A, CMTM2, CPED1, CPVL, CR1, CREB5, CRISPLD2, CRTAP, CX3CR1, CXCR2, CYBRD1, CYP4F3, DEF8, DHRS9, DNAAF11, DOK2, DPEP2, DPEP3, DRC2, F13A1, F2RL1, FAM174A, FBN2, FCER1A, FCN1, FGFBP2, FGL2, FOLR3, FOS, FRAT1, FRAT2, GASK1B, GLT1D1, GPBAR1, GPR162, H2AC6, HAL, HECW2, HHEX, HSDL2, HSPA6, HVCN1, IDS, IKBIP, IL16, IMPA2, INKA2, IRAG2, ITGAM, ITGB5, ITPK1, JAML, KBTBD11, KIAA0232, KIF27, LGALS2, LRP3, LRRN3, LST1, LY86, LYZ, MANSC1, MBOAT2, MGST2, MME, MMP25, MNDA, MPPE1, MPZL1, MPZL2, MS4A6A, MTARC1, MTURN, MYADM, MYO1F, NAAA, NFE2, NHS, NHSL2, NLRP1, NLRP12, NLRX1, NSUN7, NUAK2, NUDT1, NUP214, OPRL1, P2RY13, PADI4, PANX2, PDK4, PECAM1, PFKFB4, PGLYRP1, PIP4P2, PLCB2, PLEKHG3, PRAM1, PRSS23, PYCARD, PYROXD2, RAB11FIP1, RAB37, RAP1GAP2, RBP7, RCBTB2, RCN3, REPS2, RFLNB, RGS2, RHOB, RNASE6, RPGRIP1, RRP12, RSPH3, RTN1, RTN3, S100A4, S100Z, SIRPB1, SIRPD, SIRPG, SLC16A5, SLC19A1, SLC24A4, SLC40A1, SLC45A4, SLC46A2, SORL1, ST6GALNAC2, SULF2, SULT1A1, SULT1A2, SULT1A3, SULT1A4, SULT1B1, SVIL, TGFBI, TKT, TLR10, TLR6, TM6SF1, TMEM71, TMEM91, TMT1A, TNFRSF10B, TRPM6, TSPAN32, TST, UBXN11, VCL, VENTX, WLS, XKR8, ZDHHC1, ZNF185, ZNF467, ZNF683
Column: pone.0097702.s008.xlsx-L5-Symbol

Genes (605): ABAT, ABCA7, ABCC5, ABHD14A, ABHD5, ABR, ACACB, ACAD10, ACAP2, ACOX1, ACSS2, ACTN1, ADAM15, ADAMTSL4, ADCY4, ADD3, ADGRE3, ADHFE1, ADISSP, ADRB2, AGAP4, AGPAT1, AGTPBP1, AHCTF1, AHCYL2, AIF1, AKT1, ALAD, ALDH2, ALDH3A2, ALDH3B1, AMT, AMY2A, AMY2B, ANAPC1, ANGPT1, ANKRD44, ANKRD50, ANKRD55, ANXA11, APAF1, ARAP3, ARHGAP1, ARHGAP19, ARHGAP4, ARHGAP9, ARHGDIB, ARHGEF6, ARID3B, ARRDC3, ARRDC4, ARRDC5, ARSD, ARSG, ASGR2, ATL1, ATOSB, ATP2A3, ATP5IF1, AVIL, BAGE3, BAIAP2, BAZ2B, BICD2, BIN1, BIVM, BRD3, BRI3BP, BRICD5, BST1, BTK, C19orf38, C1RL, C3orf62, C5AR2, CA5B, CABIN1, CACNA2D4, CALCOCO1, CALHM2, CAMK1D, CAMK2G, CAPN12, CAPS, CARHSP1, CARS2, CASP8, CATSPER1, CBR4, CBX7, CCDC112, CCM2, CCNG2, CCNY, CCR3, CD248, CD27, CD300A, CD300LB, CD36, CD4, CD40LG, CD52, CD79B, CD9, CDC14B, CDK19, CDK5, CDK5R1, CDKN2C, CELF2, CEP19, CEP63, CEP78, CEP85L, CHMP1B, CHN2, CKLF, CLCC1, CLEC10A, CLEC12A, CLN8, CMTM4, CNPY3, COL18A1, COQ10A, COQ8A, COQ8B, CORO1A, CORO1C, COTL1, CR1, CRYL1, CSAD, CSF1R, CSF2RA, CSF3R, CST3, CTBP2, CTDSP1, CTDSP2, CTNNBIP1, CTSK, CUEDC1, CXXC5, DBP, DCAF6, DEF8, DENND10, DENND3, DGAT1, DGAT2, DGKD, DGLUCY, DHDDS, DHRS4L2, DHX34, DOCK5, DOK2, DOP1B, DPYSL2, DUS2, DUSP23, DUT, EEPD1, EGLN1, EGR1, EID2B, ELOB, EPHA1, EPHB1, EPOR, EPS15L1, ERLIN2, ERP27, ESYT1, ESYT2, EVI2A, EVI2B, EXO5, EXTL3, FAM13A, FAM156A, FAM156B, FAM170B, FAM217B, FAM53B, FAR1, FBP1, FBXL13, FBXL5, FCGRT, FCHO1, FCHO2, FCRL6, FCRLB, FES, FGD3, FLI1, FNTB, FOXN3, FUCA1, FUT7, FZD2, G6PD, GAA, GAB3, GALK1, GALK2, GDE1, GDPD3, GHDC, GHRL, GIT2, GLCE, GLIPR1, GMFG, GNAQ, GNG7, GPD1L, GPR160, GPR34, GPSM2, GRAMD4, GRK6, H1-10, H3C4, HEBP2, HIP1R, HK3, HLA-DMA, HLA-DMB, HLA-DPB1, HMGB2, HMGN2, HSD17B11, HSPA6, HSPBAP1, HVCN1, ICAM3, IDS, IFFO1, IFNAR2, IFRD1, IKBIP, IL13RA1, IL1R2, IL6R, ING1, INKA2, IQCN, IRAG1, IRS2, ITGAL, ITGB7, JPT1, KATNB1, KATNBL1, KBTBD7, KDM4B, KIAA0930, KIAA2013, KIT, KLF3, KLF4, KLF6, KLHL21, KLHL3, KRT73, LAT2, LBR, LIME1, LIN7A, LMAN2, LPAR2, LPGAT1, LRCH4, LRRC26, LSP1, LTA4H, LTB4R, LXN, LY9, LYPLAL1, LYZ, MACROH2A1, MAD1L1, MAML3, MAN2A2, MAN2B2, MANBA, MAP2K4, MAP2K5, MAP3K3, MAP4K1, MAP6D1, MAPK1, MAPK3, MAPK8IP3, MAST3, MATK, MBOAT1, MBP, MEF2C, MEF2D, MEGF6, MEGF9, MEIS1, MGST1, MIA2, MIB2, MIS18BP1, MNT, MOSPD2, MPEG1, MPPE1, MSL1, MSRA, MTFMT, MXD4, MYADM, MYO18A, NAAA, NACC2, NADSYN1, NAPRT, NBEAL2, NCAPD2, NCLN, NDRG2, NDRG3, NECAB2, NFATC3, NFIC, NHERF1, NIN, NLRC4, NLRP12, NLRX1, NMRAL1, NMT2, NMUR1, NOTCH1, NPEPL1, NSFL1C, NSG1, NSUN7, NUDT16, OGA, OGFRL1, OR2AG1, OXER1, P2RX1, P2RY13, PACS1, PACSIN1, PAK1, PAK2, PALLD, PARVG, PBX2, PBX3, PCED1A, PCSK5, PDGFC, PDZD8, PECR, PELI2, PGLS, PGM2, PHC2, PHF20L1, PHKA2, PHKB, PHKG2, PIEZO1, PINK1, PISD, PLCB1, PLIN4, PLOD1, PLPPR2, PLXDC2, PNPLA7, PON2, PPM1B, PPM1F, PPM1M, PPP1R12B, PPP2R5A, PPP4R1, PPT1, PRADC1, PRCP, PREX1, PRKCB, PRKCZ, PRKDC, PROK1, PSD4, PSRC1, PSTPIP1, PTEN, PXN, PYGL, RAB11FIP4, RAB37, RAB40B, RAB40C, RAB4A, RAF1, RALBP1, RARA, RASGRP2, RASSF1, RASSF2, RBL2, RCBTB2, RDH13, REEP5, RELL1, REM2, REPS2, RFLNB, RGL2, RGS14, RGS19, RIN3, RMI1, RNASE4, RNF130, RNF135, RNF141, RNF166, RNF44, RNPC3, RNPEPL1, RPRD2, RPS6KA1, RPS6KA4, RRM2B, RTN3, RUNX2, RXRA, S1PR3, S1PR4, SAP30, SCAP, SCIMP, SCPEP1, SEC14L1, SELPLG, SEMA4D, SFXN5, SH2D3C, SH3BP5L, SH3KBP1, SHMT1, SIGIRR, SIN3B, SIRPG, SKAP1, SKAP2, SLC12A9, SLC16A5, SLC16A6, SLC22A15, SLC24A4, SLC25A29, SLC27A1, SLC2A4RG, SLC33A2, SLC39A11, SLC44A2, SLC46A3, SLC66A3, SLC67A1, SLCO3A1, SLF2, SMARCD3, SMDT1, SNRNP200, SNRNP25, SNTB2, SNX30, SORBS3, SPAST, SPATA7, SPNS3, SPOPL, SPTSSA, SRPK2, SSBP2, SSH2, SSH3, ST3GAL6, STX10, STX2, SULT1A3, SULT1A4, SUMF1, SUOX, SVIL, SYTL1, TACC3, TAF4, TAGLN, TALDO1, TBC1D10C, TBC1D14, TBXAS1, TCEA3, TCTN1, TGFA, TGFBR2, THBD, THOC5, TIMP2, TLR10, TLR5, TMC6, TMC8, TMCC1, TMCC3, TMEM144, TMEM175, TMEM273, TMEM45B, TMEM80, TMEM8B, TMLHE, TMX4, TNFRSF10C, TNFSF12, TNFSF4, TNNI2, TPK1, TPM2, TPST1, TPST2, TRAF3IP3, TRAM2, TRERF1, TRIM24, TRIM51, TRIM8, TRIOBP, TSC22D3, TSHZ3, TSLIG3C, TSPAN4, TSPO, TTC13, TTC32, TTLL3, TUBA1A, TUBA4A, TUT7, TXNDC12, TXNRD2, UBE2G1, UBE4B, UBN1, UBR3, UBTD1, UIMC1, ULK1, UPF3A, USP10, USP32, USP48, UVSSA, VAMP1, VAMP2, VAPA, VCAN, VCPKMT, VIPR1, VMP1, VPS26B, VPS8, VSIR, VSTM1, WASHC1, WDFY2, WIPI2, WWC3, XPO6, XXYLT1, YPEL2, YPEL3, ZBTB34, ZDHHC7, ZFHX3, ZMAT5, ZNF106, ZNF18, ZNF362, ZNF516, ZNF589, ZNF746, ZNF776, ZXDC, ZYG11B, ZYX
Column: pone.0097702.s008.xlsx-L6-Symbol

Genes (24): ACOD1, CCL2, CCL20, CCL23, CCL3, CCL3L1, CCL3L3, CCL4L1, CCL4L2, CCL8, CCRL2, CD83, CFB, COXFA4L3, CXCL10, CXCL2, DNAAF1, EBI3, GPR84, IL1A, IL1B, IL1RN, IL6, TNF
Column: pone.0097702.s008.xlsx-L7-Symbol

Genes (79): ABHD17C, ACP2, ACVRL1, ADAMDEC1, AMPH, ANKRD22, ARNT2, BCAT1, C1QB, C1QC, C1QTNF1, C2CD4B, C3, CA12, CCL13, CCL19, CCL22, CD163, CEACAM1, CEMIP, CHI3L2, CTSL, CXCL13, CXCL5, CYP27B1, DLL1, EMP1, ENG, EPB41L3, ETV5, FAM20A, FCGR1A, GBP6, GPR137B, GSDME, IDO2, IFI27, IFITM3, IL10, IL2RA, INKA1, LAD1, LGMN, LHFPL2, LILRB4, MAOA, MARCO, MCEMP1, MS4A4A, MS4A6E, MT1A, MT1E, MT1F, MT1G, MT1H, MT1M, MT1X, MT2A, MYBPH, NAV3, NEURL3, NR1H3, NRP1, OLFML2B, PLIN2, PLPP3, RAB13, RAB20, RETN, SERPING1, SLAMF1, SLAMF8, SLC16A10, SLC1A3, SLC41A2, SLCO4A1, SPP1, TCEAL9, TNFRSF6B
Column: pone.0097702.s008.xlsx-L8-Symbol

Paper: PMC4026482 (part 4 of 4)
